Paper: PMC13704076
Source: Rummagene, which extracts columns of genes from supplementary tables. Genes are given as human symbols even where the study used another organism, and not in the table's order.

Column: v1.xml-Table_1-Gene_Locus
Genes (12): ITPA SPRED2 TNIP2 CTLA4 STAT4 FTO VDR CCR6 PTPN22 IL2RA IL6R HLA-DRB1
